Paper: PMC9882204
Source: Rummagene, which extracts columns of genes from supplementary tables. Genes are given as human symbols even where the study used another organism, and not in the table's order.

Column: media-2.xlsx-HEK293T-Unnamed_2
Caption: directly compare the populations of proteins labeled by AA147yne versus AA132yne in HEK293T cells (**Table S2**)
Genes (1184): ALDOC, EPHX1, PRPF19, SLC29A1, CEMIP2, SUN2, ZAP70, DDX21, MIA3, PRPF8, HSPBP1, NUP210, PTBP1, LDHA, TARDBP, NAV1, TMEM245, LAD1, EMC1, RANBP1, SETX, POLRMT, BAX, COXFA4, MSH2, DYNC1H1, CDK6, PDHB, PMM2, RCC2, IGSF1, PPP5C, AKR1C2, FDXR, CNPY3, RGPD3, RAB5C, TXN, GNB1, BCCIP, TMED7-TICAM2, LARP1, CYP4F11, RBM14, MTA1, IRF2BP2, RPS28, SNRPG, WDR77, SEC61B, MALSU1, VDAC1, RPS27A, ALDH18A1, STAT1, CLPTM1L, FABP1, PRKAR1B, NEK9, MCCC1, SAE1, EEF1D, TUBB, HNRNPC, SPTAN1, CDAN1, HNRNPH2, PPIA, CTAGE6, TAPBP, SRC, PPIF, PHPT1, ISOC1, SEC24C, LEMD3, AKAP13, IMMT, NUP153, GPATCH8, ATXN2, SOAT1, APOH, RPS23, NARS1, OGFR, PSMA6, PRKRA, ACSM2B, GART, MPST, CHORDC1, OSBPL8, NUBP1, SCCPDH, IPO5, MAGT1, PC, SHTN1, MYO1B, CHD4, KLF13, ESYT2, FAM169A, YWHAQ, PSMD1, ZFR, CYP2W1, FTCD, RPS3A, CMTR1, DNMBP, SLC38A2, AP2S1, SMC2, FN3K, TUBA1A, ACIN1, SART1, SCAF4, JPT2, CFL2, TLN1, NSUN2, FBL, ERLIN2, RPS12, TBC1D13, ABHD16A, SRSF7, TRAP1, ALDH9A1, DNAH2, SCARB2, BAZ1B, HLA-B, TCHP, NFXL1, DHX9, RPRD1B, LAP3, HSP90AA1, HLA-C, OCIAD1, USP10, ANKS1A, AKR1A1, SCRIB, HACD3, CBS, MAP2K6, HNRNPL, NADK2, PEF1, ABHD12, GCLC, TMCO1, IDH3B, DPP4, CLTC, SEL1L, TJAP1, DCD, RETSAT, MAGED2, SDHB, YWHAH, SCFD1, SOWAHC, POR, PEBP1, SMCHD1, CDC37L1, PDIA4, ATP5PO, RPS17, CCNB1, MTA2, MTAP, HNRNPH3, MATR3, PACSIN2, DDX3Y, P4HA2, ALDH2, ANXA4, HSD17B11, ALB, SUMO2, HACD2, CROCC2, ARFGAP3, DCAF17, IVD, AFDN, EPRS1, GGA2, AMBP, TALDO1, PFKL, RPN1, LBR, FLNB, ACAT1, SFPQ, EHBP1, ZFYVE16, APOB, GGCT, GOT2, PABPC4, SNTB1, DDX1, TUBA1C, PSMC6, COX11, PHB2, GOPC, ACADSB, ABCF3, VASP, TMPO, PLEC, DHX16, SQLE, TUBG2, CAPZB, NONO, MDH1, ARFGAP1, CYFIP2, PCNT, DERL2, FAM162A, TPT1, CARS1, LGALSL, TXLNA, UHRF1, XPO1, ATAD2B, MCM6, CBX1, HM13, ATP1A1, BRCA2, PARP10, TMED10, TECPR2, MVK, HMOX2, SGPL1, SYNE1, SUCLA2, MYO1D, KTN1, PGRMC2, CNN3, MMUT, BUB3, SPR, YWHAB, VCL, RPL10, XRCC6, VAMP3, PHYHIPL, HSDL1, NUP133, SKP1, THUMPD1, MRPL39, FLNC, PPA1, RPL28, PCBP1, TSLIG3C, RELA, PDLIM5, SNED1, TOP1, PRR12, ATIC, NFATC2, PIGU, CPPED1, TXNDC12, TUFM, DAZAP1, RUFY1, APOBEC3B, HRAS, GCLM, H1-2, RPL14, OLA1, NAP1L4, MRPS35, CACYBP, GEMIN2, FLG2, TMEM201, HSD17B10, LRRC59, USP5, THYN1, EFHD2, SURF4, RPS11, LSM14A, LRP1, SRSF10, ACTN1, GPHRB, RNPEP, SERBP1, COLGALT1, DNAH12, PGK2, C3, RPL9, ECE1, RTCB, LIMS1, KIAA1671, RPS21, RAB18, KMT2D, DNM2, SNRPN, RHOG, MROH2A, TMEM209, RPS20, C11orf58, HLA-A, TK1, ANXA5, UTY, NIN, FER1L5, RNH1, TM4SF1, MYLK, MOGS, HCFC1, DLAT, LRPPRC, HARS1, ANLN, HSPH1, SDHA, ZYX, RPL10A, SPEN, RFC1, SPATS2, VARS1, HSPA8, HRNR, DHCR7, ASPM, SRRM2, GCN1, TXLNG, ABCF1, ERO1A, TBL2, CDR2, ARPC2, DISP2, ASNS, FNDC3B, PRPSAP1, NFU1, TPM1, SACM1L, MAP3K11, ATP5F1B, RANBP2, CROCC, CS, PYCR1, TXNDC11, RPAP3, MT-ND4, PTGES3, AGPAT5, AIFM1, DNAJA1, HADH, MTDH, EDARADD, PSMA4, SYNRG, TACC1, FNBP1L, SLC1A5, ARID3A, VSNL1, CLN6, WDR87, RPL7, TBC1D4, CORO1B, NPEPPS, YIPF3, SLIRP, ASPH, RPL35A, TKFC, SCRN1, LMF2, PAH, CUL4B, ALDH4A1, OBI1, SARS2, TCERG1, SFXN1, SUN1, PRDX4, HSPA2, ALDOA, ASGR1, UGDH, RPL12, SYVN1, IDH1, CRKL, HOOK1, STOML2, SPTLC2, TNPO1, ACOX1, DENR, ACTR2, YWHAZ, ATAD3A, ATP6V0A4, UQCRC2, ERLIN1, MAP4, MTHFD1, MAVS, PGM3, PRKCSH, PEG10, GIPC2, ILK, ARF5, EIF5A, PRKAA1, CBX3, NAGS, SMAP2, UBE2O, CNBP, ZNF326, KCMF1, PREB, AARS1, ADD1, PLPBP, AGFG2, NPM1, TPM4, TCEA3, SERPINH1, RARS1, RUVBL1, GLS, PGAM5, UBP1, EIF6, TRAM2, UTRN, HSP90AB1, NQO1, CDKAL1, MCMBP, SRP9, MCM4, TNS3, FMR1, MDH2, DARS1, POLR3E, EML4, VAPB, VAV2, RPS4X, RPL18A, SPTBN1, EIF3E, RTN4, GGT7, LIN28B, TEX264, ATP5PD, HNRNPA2B1, KIAA2013, ALG1, PNKD, SSB, MAP2K3, SLC16A3, PCNA, TMT1A, EIF4A3, KLC4, ROCK2, ACOT1, SIGMAR1, SERPINB6, SRPRB, ETFB, AIMP2, HNRNPF, RSPRY1, PKM, AFG2B, IGF2BP2, TUBB6, HNRNPH1, RNF213, BOLA2-SMG1P6, RRBP1, VBP1, LMAN1, SF3B1, KLHDC4, SCAMP3, RPS3, CPNE3, ACTB, ABCE1, TRIM71, SRP14, CANX, RER1, DDOST, EEF1G, ATG9A, RDX, IGF2BP1, FARSB, IGF2BP3, AHSA1, SEC61A1, FDFT1, CTU2, TAF15, RPS26, LRRFIP1, ATL2, TXNRD1, QPRT, RIF1, CSE1L, RHOA, PEPD, A1CF, ITGB1, PIGO, PTRH2, PRDM2, TBC1D15, RAP1B, PRDX1, JUP, SEC11A, CASP3, PSMB6, PSMA1, RPL29, SLC25A10, H2AZ2, RAN, MLEC, HSD17B4, SH3GL1, EEF1B2, FMN2, CALR, AFP, CAMK1, ATP6V1A, HDLBP, PNPLA6, PDXDC1, SCYL1, H2BC11, ALDH1A1, SNAP23, LOC102724023, ELSPBP1, FGG, UQCRC1, CALU, KLC1, ATP2A2, ETHE1, CSTB, GPC3, RIPK1, SEPTIN2, CPT1A, VIL1, INVS, PHB1, FASN, ASGR2, LGALS3BP, IGF1R, SEC22B, PRPF6, HNRNPA1, SRP19, PPP2CA, NT5DC2, PDHA1, DDX19B, HNMT, PA2G4, ASPSCR1, DHRS2, EEF1A1, KIF11, IARS2, ARHGDIA, EMC4, PRPF40A, TRMT112, COPB2, PPIB, ILF2, TRA2B, PPME1, LPCAT1, RPS6KA3, PPP1R9B, SLC7A5, KLC2, ETV2, GPHN, KDELR1, CTNND1, RPS6, WASL, ZNF512B, ECI2, SF3A2, EIF3D, MXRA7, AHNAK, ADSS2, AIP, CES2, RPL23A, AGPAT1, TERT, BCLAF1, TRIM47, PTK7, PIGK, UBAP2, RMDN3, PLIN3, DYNC1LI1, ECHS1, DYNC1LI2, SMPD4, CYP27A1, ZC3H14, SRPRA, NHERF1, ALK, H1-4, PLCH1, EIF4G1, PRKAR2A, CLCC1, SELENOK, ECH1, OBSCN, SNRNP200, ACTG2, AFG3L2, RPL24, NSDHL, RAB10, PEG3, RPA1, ALDH1B1, RSL1D1, PSMC5, WDR12, NAP1L1, RPS15A, SPATS2L, NANP, P4HB, NOP58, CBR1, PSMB4, CLUH, PHGDH, ARHGEF10L, XRCC5, HMGB1, GHDC, FKBP4, HNRNPU, H1-1, IGBP1, RPL13A, HACL2, CORO1C, AKR1C1, LUC7L, NUP214, UBA1, PRRC2A, NUBP2, PDLIM1, CPNE1, CCDC88C, PTPN11, THEM6, GMDS, ACO1, HGD, DUT, GOT1, NUP155, RPLP0, CPSF6, CTIF, FADS2, DCTPP1, RPL37, TMEM214, PCBP2, PTPN1, EIF2S2, RPS18, SPTLC3, AKR1B10, KHSRP, RDH11, MTHFD1L, MIA2, SNRPD3, CMPK1, EIF3B, BST2, PGK1, TMX1, TCP1, CKB, TSN, ELP1, EDC4, PCYT2, TM7SF2, METAP1, KIF20A, TMEM120A, ZGPAT, SCAMP4, VDAC2, ACSS3, SSR3, TIMM50, FXR1, CLIP2, COPA, PDE12, TRAP, GARS1, LSR, SERINC1, NDUFS1, PCYT1A, DPP9, ZNF207, NUDT5, PHF5A, ZFR2, MCM3, RPL6, PLCG1, SLC4A7, GRSF1, UBAP1, SGTA, GFPT1, PSMC4, CYP51A1, ATXN2L, SELENBP1, PFN1, CRYL1, HPD, FARP1, ALDH3B1, ARCN1, NANS, KLB, CNP, PRKDC, DPYSL3, SEC63, SUPT16H, APRT, DDRGK1, TTLL12, SNRNP70, PCM1, CAT, DNAJC25, DDX23, LMNA, HNRNPA0, TXNDC5, PRXL2A, CBL, RPL19, PPAT, RAB3GAP1, LEMD2, NCBP1, PDIA5, GNAI3, ACTG1, ALDH1A3, NUDC, CISD1, PGAP6, CNOT1, CFL1, RAB7A, OXR1, PTGES2, ERP29, ACSL4, YWHAG, SPTB, GRB2, MVD, LPP, ISM1, SFN, PRMT1, H3C1, NME2, CAST, DLD, HNRNPK, SET, ACSL5, LIN7A, CDC37, CHCHD3, SRM, RCC1, HEATR9, HABP4, PRKCA, BCAM, HSDL2, PSPC1, EPS8L2, SSRP1, ADAM10, PDXK, TWF2, CFAP20, RPS2, FKBP10, HSPD1, ILF3, RPL30, PARP1, RPS8, NPC1, EPPK1, RAB1A, CLPTM1, GEMIN5, CNN2, DNAJA2, BUB1B, GAPDH, DDAH1, MNMIP1, DYNC2H1, ATXN10, UBAC2, NAA15, TRIM25, RUVBL2, GAS2, SON, ALG5, BEND5, DNAJC1, SMIM1, MYO6, CAPN1, EIF4A1, OLFML2A, TMEM230, ANKLE2, PSAT1, THOP1, MYH9, POM121, ABCA13, PSMC2, SRSF3, ACBD3, ZC3H7A, PITHD1, RPL21, ZNF407, BID, TTN, CXXC4, SEC16A, PCK2, VKORC1, AKR1C3, IREB2, ELOVL2, IMPDH2, UACA, BACH2, COBLL1, ERMP1, PPP6R2, NDUFB8, GPT2, EIF3L, CNDP2, PSME1, CRYZ, ATP5F1A, FDPS, PRDX5, MIF, AP2B1, EIF2S3, EPB41L2, HNRNPA3, RPS16, SF1, APEX1, CIAPIN1, LASP1, STT3A, RCN2, PRDX6, TGOLN2, DTYMK, UQCRFS1, COMT, LIMA1, CCDC80, SORD, OTULIN, MYDGF, EP400, DRG1, EWSR1, HMGCS1, DCXR, AKAP1, ATP6V1G1, C2orf72, ELAVL1, TAP1, COPB1, CKAP4, DCP1B, CYB5B, IPO9, NFAT5, DSG2, PSME2, SLC39A7, SHMT2, PSMD12, C4B, GANAB, LMO7, ALG2, STARD10, HNRNPLL, GIGYF2, TUBB2B, ATRX, CCDC6, EIF2AK2, TRIP12, RETREG3, PRPF31, NUP98, EIF4H, BAHCC1, SERPINA2, ALDH8A1, PUF60, GALM, SYTL2, EMD, MYH10, VAT1, RPL18, A2M, PDIA6, PROB1, HSD17B2, ATP1B1, ATP13A1, GPAT4, LARP4B, SSR4, IQSEC1, PGP, DPYSL2, GLG1, FAM120A, APIP, DDB1, EXOSC6, RPS27L, PGAM1, RPL7A, PFAS, AHCY, ACAA2, PSMA7, HNRNPM, GCDH, CD2AP, TOMM40, VDAC3, ZC3HC1, PCSK9, PIP4K2B, ACTL9, ACAA1, ACTN4, GRB7, RPS14, RANGAP1, ADGRB2, SLC27A4, AJUBA, LTA4H, THRAP3, GOLGA6B, CCT2, HSPA5, ETFA, SLC39A14, ACSS2, VEZT, EIF5B, CISD2, MCCC2, SPTLC1, WFS1, ALDH3A2, DDX3X, ITPR1, LMNB1, AVEN, ESD, MYH15, EIF2S1, WNK1, MGST2, HNF4A, SNRPD2, RPS4Y1, HBA2, CTNNB1, OSBP, PGLS, MDN1, CSDE1, RTKN, ALG11, APMAP, RPS5, PPIL1, SEMA3B, LARP4, ACTR3, C2CD5, ACLY, XXYLT1, COPG1, DSTN, MCM7, TM9SF2, SERPINA7, ATP6V1B2, ZCCHC3, TMX4, WDR1, EIF3M, ZNF622, CASKIN1, ILKAP, ANXA6, SRP72, P4HA1, RPS27, SULT2A1, ARHGEF10, SLC25A5, RPL13, SF3B6, NNT, ZMPSTE24, PGRMC1, NME1, MAT2A, ACOT13, INF2, RUSF1, PSMB5, COX7C, SERPINA1, ESYT1, EIF3G, SRPK1, SCARB1, ABCB1, CBX8, EEF2, FAM120B, CYB5R3, RIDA, FGA, NMT1, PRRC2C, CHMP1A, CARM1, POLA1, CKAP5, PABPC1, EIF3C, ZFYVE19, DHRS7, RPS9, C7orf57, RBBP7, ENO1, PGD, RBM25, DCTN4, UPF1, TUT7, CCT6A, FAF2, GLUL, TFRC, KIF1B, GLRX3, SEMA4G, AAR2, DSP, TFCP2, EDC3, NUP107, RIMS2, STARD7, PDIA3, STT3B

Column: media-2.xlsx-HepG2-Unnamed_8
Caption: directly compare the populations of proteins labeled by AA147yne versus AA132yne in HEK293T cells (**Table S2**)
Genes (1340): CDK5, MCMBP, SRM, MAP4, HK1, ATP1B3, HNRNPL, SNRPD2, GNAS, TTLL12, MYH9, ACTN4, CDKAL1, SH2B2, APIP, HTR7, FHOD3, MAGED2, PTGES3, CYB5B, ALDH18A1, LDHB, EIF3F, ITPA, NEK9, ALK, CLNS1A, ZSWIM5, SRRM2, CMYA5, CSPP1, DYNC1H1, NACA, DARS1, VTA1, UPF1, PSMA7, ARFGEF1, STRAP, CKB, DDX39A, DBNL, SMAD2, NDC1, NMD3, PFKM, KIFBP, PSMA3, HDLBP, PRPS2, ACOT13, CCDC6, MID1, DIS3, RPS25, ANKRD17, CCDC150, VAMP3, CNOT12, PDIA6, RPS10, LBR, SUPT16H, FGF22, SPR, TFAM, YBX3, SLC16A1, SEPTIN2, PPME1, RDX, ABHD16A, PALLD, SEPTIN6, ATP5F1A, TCEAL2, TUBB, PGAM5, PRRC2B, SPTLC1, CD63, SNRNP200, HELLS, SCAMP3, NME1-NME2, AMPD2, GPAT4, HACD3, POR, RABGAP1, MCM2, SLC25A5, RAB1B, PDHA1, SPATS2, MEF2C, KCMF1, RPL23, LMNA, RPL28, TFCP2, PABPC4, ARCN1, RUSF1, TPR, ADD1, HMX1, MCM3, MDH1, TRIM33, PLEKHS1, GRB2, PITHD1, TMX1, TXNRD1, SLC25A3, IMPDH2, FARSA, STARD7, SRSF12, PPP2R2B, PICALM, KMT2D, HARS1, EIF3G, NASP, SCRN1, RBM28, CISD1, POM121, PCBP2, AKAP8, SRSF1, PSMD9, ZNF428, HSPA5, PGRMC2, SRP14, ABCF1, ZNF808, AVEN, LARS1, CAPN1, TCP1, AP2S1, YARS1, H2AZ2, AKAP12, RHOG, SET, DNMT1, RANBP1, NOL6, PTK7, RTF2, MAP1B, CYC1, LMNB1, RPS19, ABCE1, U2SURP, PRRC2C, COXFA4, CBX3, MSH2, RIOK1, GEMIN5, SAE1, WNK2, ATXN2, SF3B3, CFL2, CORO1B, LIN28B, SOAT1, GOT2, PGD, YWHAB, MYL6, SARAF, TBC1D15, NSUN2, LPCAT1, IGF2BP3, NLRC4, AKR1B1, NEFM, TRIM17, ATG3, ISM1, ALDOA, AIP, LASP1, SNRNP70, TCERG1, SHOX, EIF3B, DNAJA2, ANKS1A, OLA1, SF3B1, SEC61A1, EZR, GCLC, SSR4, DRG1, KDM3B, DHX9, TAGLN2, UQCRC2, AFG3L2, GMDS, ZC3H7A, HELZ, PC, COPB1, EIF5B, SRPRB, ARPC1B, EDC3, PGK1, AARS1, EIF6, VDAC1, NKRF, EIF2S3, RPS2, BID, EXOSC6, PA2G4, TMUB1, PGM3, GPS1, TSFM, FERMT2, NOSIP, CAT, LAP3, RPS11, ERLIN2, ADSS2, SRP72, PGP, CSRP2, ATP13A5, HNRNPM, MAP2K3, SLC1A5, CCT6A, RBM8A, DNAH3, MRPS18A, ANAPC2, YJU2B, SOX5, DEGS1, XXYLT1, PDIA5, FREM3, RPS8, PDIA4, LRRFIP1, HCN1, RPL35A, SHMT2, HSPBP1, ARHGDIA, ACAT1, IPO11, C10orf95, NAA50, NAMPT, TBC1D13, EIF2B2, GTPBP2, SH3GLB1, HNRNPD, CROCC2, PSMD8, BCAP31, SUCLA2, PITPNM3, ABCF3, PLPBP, RUVBL1, SF3B6, EEF1A1, YWHAZ, GDI1, SH3GL1, PHPT1, GART, SPATA18, SYNE1, PSMC1, ALDH1B1, RPS20, C11orf58, ATAD2, RIPK1, IMPACT, RAB10, MAP7D3, AHCY, AK2, PPIF, MICALL1, DDX46, ANAPC7, PABPC4L, MAGT1, ARFIP2, HCCS, TIPRL, C1QBP, WDR1, DSTN, PSME2, GOPC, VAT1, SNRPD1, EML4, RUFY1, PRPF38A, ELOC, ATF6B, NARS1, PLIN3, TPD52L2, DNAJB1, BOLA2-SMG1P6, BTF3, CEP350, WDR12, GNL3, ACTR3, CCT2, PEDS1-UBE2V1, ZYX, EIF3A, VAV1, HLTF, HAUS8, PRDX1, ACIN1, TRA2A, CEMIP2, EEF1G, COPG1, PRR36, TNFRSF4, UCHL1, LEMD3, FKBP3, CLUH, PWWP3A, RNH1, USP33, PCNA, TOMM40, MTHFD1, RPL37, TSN, FASN, EGLN1, OXR1, PPIA, CRKL, AKAP17A, GRIPAP1, UBE2Q1, SMARCC1, SNX6, GBF1, NPC1, PSMB6, MAP2K1, TRIP12, CLN6, NOP58, WFS1, HSPD1, RPS5, FMR1, CFL1, PPP1CB, DPYSL2, ANXA6, WDR77, RPS9, TALDO1, USP5, HPRT1, EIF1AX, RPS28, ETV2, HSPA14, RHOA, PRMT5, ACTG2, NUDT5, CNN2, NCDN, THRAP3, UBE2M, CEP170, CALR, MCM4, SEC24C, PRPF4, CAMLG, PSMD14, FAM3C, LTA4H, IPO9, RPS3, HSD17B4, PGAP6, ACTN1, LIN7A, NOMO1, DPYSL3, SFI1, MYCBP2, SF1, PPCDC, TRMT6, APRT, LONP1, SFXN1, IPO5, KIF20A, PKM, SSB, ERMP1, HSP90AA1, ILF3, TACC3, PIGO, ASNS, CPNE3, RPS4Y1, EIF2S1, VPS13A, AP5Z1, ARAF, SRPK1, GGT7, UHRF1, AMOT, EMG1, DNAJA3, FKBP1A, HNRNPA1, PRMT3, DDB1, LMAN1, HNRNPC, RAB21, FKBP10, TRAP1, VPS8, TOP1, PRKAA1, DCTN2, GLO1, OBSCN, VEZT, PPIB, HUWE1, SART1, PARD3, ESD, NUP85, NDRG1, EVPL, SGSM2, PGRMC1, DCUN1D5, SUMO2, TBCA, ILK, ALDH1A2, JCAD, TJP2, SKP1, OGFR, NAA10, GNB2, VAPB, PSIP1, HNRNPA2B1, CDC37, TRAFD1, RBM22, HNRNPLL, SACM1L, SCAMP4, CLINT1, RARS1, TBL2, GARS1, SPECC1L, LRRC59, C8orf33, EIF3L, CSNK2A1, NEDD9, ALDH9A1, NT5DC2, PGM1, SGPL1, CCDC87, ATP5F1B, ENO1, NAA15, QARS1, USP10, RPL13, VARS1, SRRT, AASDHPPT, PSMD1, RPL11, CNBP, SLC19A1, ABHD12, GGA2, RPS21, AFDN, FBL, HMGCS1, ATP13A1, FLNC, DCTN1, RPAP2, WNK1, TOP2A, EPB41L2, LARP4, ITPK1, AP2A2, VDAC3, NUP210, HEATR1, OGT, RIF1, RBM39, RPAP3, ZNF326, CYP51A1, CACYBP, NUP35, RTN1, EPHA6, RPS7, OAT, IARS1, NAP1L4, DDX1, ARPC4-TTLL3, SRRM3, MPRIP, DST, CSDE1, GPRIN1, RPRD1B, SUN1, TMEM43, ABI3BP, HBA2, SNRPD3, UBE2D2, MAN1C1, DCTPP1, SDHB, EIF4A1, XPO1, EMC1, PFN1, ILF2, BLTP3B, GAPVD1, SLC12A2, NCBP2, KIF21A, SPC24, YIPF3, RPL10A, ANXA2, UBA1, RPA1, PTPN11, GFM1, HCFC1, CIAPIN1, POLR2H, EEF1A2, RPS16, LIMD1, NUP214, USP19, PCNT, HAUS6, TRIOBP, CTNND1, BAZ1B, PSMC2, STX8, GOLGB1, FRMD3, ZNF703, ATP2B1, CDK8, ATP6V1B2, U2AF1, AIMP2, RPL4, UIMC1, ITIH3, TUT7, STK39, RANGAP1, CRAT, RRP8, TCF25, ARF3, PIN1, HLA-C, UQCRC1, ATXN2L, HNRNPA3, CDR2, RUVBL2, TUFM, COMT, NUP93, DDX17, CEP85, CC2D1A, EPRS1, KLRG2, UCHL3, EIF4H, NEFH, AHNAK, CKAP5, PRPF8, RPS18, ATP6V1H, EDARADD, EIF5A, MTREX, CCNB1, H1-3, DDX21, VBP1, HSPA4, SERPINH1, TUBA1C, ENAH, SND1, SLC25A1, GOLGA2, LENG9, CRTC1, PRPF19, RPL30, CARM1, EMD, ECI2, RPL6, CEP250, DDX23, KIF14, MDH2, SUPT6H, RPN1, CYB5R3, DSG2, OTUB1, DDX3X, MAP2, ZC3H14, ACTR2, TMEM245, BRWD1, VPS13D, SNW1, RPL18A, SNRPN, SON, AGPS, TNRC6B, SREK1IP1, HIP1R, METAP1, PSME3, CAPZB, AGPAT1, TAF4, CANX, EEF2, RPLP0, PSMA2, TRMT112, SCARB2, KLC2, RGPD4, PAFAH1B1, PURA, SERBP1, RNPEP, SKA3, PGM2, PAPOLA, WARS1, PES1, PDLIM5, SERPINI1, PRDX5, UBE2V2, PSMD13, IMPDH1, TOR1AIP1, SPMAP2L, RPL5, TMEM209, B3GNT6, PMPCA, RRS1, TSG101, GCC2, ILKAP, PSMD6, SRSF3, PDLIM1, CISD2, PPP5C, PCYT1A, GLYR1, HLA-G, DLD, EIF3M, RCC2, ATXN10, GAPDH, RGS14, ETF1, CDK4, CAST, NUP155, LDHA, IRS4, MTAP, UNC45A, PABPC1, SLBP, CEP55, HSPH1, HNRNPK, LETM1, GCN1, TPM4, CLCC1, TBC1D4, GOLGA8F, LARP4B, RAB14, NUB1, SLITRK3, PTPRD, THYN1, MAP1A, RPL26, UBR5, MCM5, YWHAQ, SYNCRIP, HMGB3, VAMP7, TMED10, XRCC5, ATAD3B, KARS1, NNT, UBE2S, CLEC2D, PABPN1, RPS3A, MAPRE2, H2BC11, DFFA, TARDBP, BUB3, CNN3, H3-4, SSRP1, ENDOD1, COPS3, OSBPL8, DHRS7B, PACSIN2, TRMT10C, CGGBP1, ALG1, PMPCB, CLTC, ABCF2, OTUD7B, SPART, SCO2, RPS6, RTCB, AP3B2, PEBP1, ECE1, NUBP1, GGCT, BPNT1, FLG, PSMC6, GIGYF2, OSBP, SLC39A7, PSMD2, CTNNB1, PSEN2, USP9X, EIF2AK2, LOC102724023, ATP2A2, DYNC1LI1, MMS19, PEF1, RPS14, PHF5A, ANKRD6, USP15, RPL10, TNPO1, PUF60, PRPSAP2, ARPC3, RPS23, MAT2A, DNAJA1, DDX5, TXNDC12, DNMBP, EPB41, MAP3K6, PFDN2, FAM120A, PSMC5, ATAD3A, PRXL2A, NUP133, HNRNPH2, ACSL4, COPZ1, TBCB, ZC3HAV1L, TUBG1, CBX5, EFHD2, CMPK1, ALDOC, COLGALT1, HSPG2, NUP107, KRT8, UBE2O, DNM3, TXLNG, RPS17, LTV1, FKBP4, CARHSP1, ESYT2, PPP1CC, RSL1D1, PPIL1, SETD2, RANBP2, AIMP1, ZNF207, CNTN3, NUDC, NUFIP2, LARP1, ADPGK, MTMR1, ACLY, ENO3, PNO1, STK26, PRDX6, PRAF2, HSPA1B, DCP1A, DNAJC1, DYNLL1, MAVS, MTA2, KHSRP, CDK6, RPL19, RPS12, RNF2, CORO1C, RPL7, CS, DAZAP1, PSMD12, ZNRD2, MPG, CAD, MCM7, RPL12, RPL9, PTPN1, UBE2L3, RBM15, EIF4G1, ZC3HC1, RTN4, PCM1, HSD17B10, CUL4B, PRPF6, STUB1, YTHDF1, CHAF1A, ANKLE2, SNRPG, UPF3A, TRIM24, OCIAD1, NT5DC1, NUMA1, HABP4, MDC1, RGPD3, LSM14A, PRKAR2A, FLNB, HNRNPH1, CBX1, NUP153, RPL29, SPTLC2, XRCC6, MT-ND5, DCX, MIA2, FEN1, PHB2, EEF1B2, SCARB1, CSE1L, PTGES2, RRBP1, SERPINB6, PROSER2, IFT74, FAT4, ECPAS, P4HB, THOP1, ABHD10, DHCR7, STOML2, SGTA, PTGES3L-AARSD1, PCBP1, KEAP1, NCAPH, DCTN4, ARHGAP20, DBN1, MATR3, RPS26, FRG2C, ELAC2, HRNR, PAWR, SRSF5, TTK, TLN1, PSMD4, RPL24, PDE12, MAGOHB, IGF2BP1, LRPPRC, SDHA, EIF3E, CNTRL, PLD3, CMAS, BCLAF1, PHF6, ELAVL1, MKRN2, RPL8, FHOD1, PCMT1, GNB1, SEC16A, PRDX4, EXOSC1, ARMCX5, RBM14, FXR1, DHX36, SQLE, RPS27, CLPTM1, MACF1, SNAP23, CBR1, ALB, POGZ, LNPK, COL6A1, AP2B1, MTPN, RTN3, MPST, PSMB5, ATP1A1, DLAT, MIF, RPL23A, SRSF10, UBE3B, RAB5C, ZFP42, BOD1L1, DDRGK1, GFPT1, TMX3, CPSF6, UGP2, TUBB6, STIP1, ALYREF, WNT9B, PHB1, GLUL, GTPBP1, RPS27A, DUT, PPAT, SLC39A14, SPTBN4, MCM6, NCBP1, DHRS7, CAMK1, ZNF831, NAP1L1, PTBP1, SNX17, FXR2, PPP2CA, HSPB1, YWHAG, IGF2BP2, IRGQ, HMOX2, MYBBP1A, YWHAH, PLCL1, EIF4G3, EIF3C, GCDH, DHFR, PDCD6IP, PCYT2, COPB2, ATP5PO, HDHD5, CCT5, XPC, AARS2, CIP2A, SHTN1, VCL, GMPS, THOC3, MAK, TMEM33, MAP2K2, EDC4, CCDC85B, MIA3, SEC22B, PRPF3, PNPT1, RPL7A, HMGB1, EWSR1, TXN, LUZP1, SRSF7, ELP2, KIF7, RPL14, MLF2, PARG, SLC7A5, PFKL, RRAGA, GPHRB, MSN, SPTAN1, HEATR3, CLTA, ACBD3, GLRX3, RABGGTB, PDRG1, AIFM1, CALU, PDHB, RBBP7, DKC1, FDPS, CUL1, TTN, JUP, TXLNA, SPEG, PARK7, DEK, GOT1, BOP1, DNPH1, ERCC6L, HSDL2, PFKP, UBE2N, CHD4, BUB1B, BCAP29, ALDH3A2, SF3A1, EIF2S2, KLC1, CKAP4, EIF3D, PPIH, SIGMAR1, GNAI3, TPM1, SMC1A, TES, PPP6R3, RAB1A, KIF11, HGH1, RPL18, SUN2, SRPRA, EIF4A2, CTU1, MRI1, TARS3, HNRNPH3, DDOST, RPS27L, HM13, PSMA1, PDIA3, GTF3C4, RO60, GIPC1, PSMA6, PABPC1L, CTBP1, PSMC4, NUBP2, NUP98, BAG6, SLTM, POLR1C, SRP19, PRMT1, CSTF2T, SLC25A4, SERINC1, PHGDH, EEF1D, IDH3A, PRPF40A, TBCE, TACO1, HNRNPA0, HINT1, RP1L1, GCLM, PRRC2A, RAN, RAB11FIP1, NSDHL, HSPA8, TOM1L2, TXNDC17, ISYNA1, HNRNPF, HSPA2, DNM1L, EIF2A, PFAS, UQCRFS1, PSMB4, DIDO1, TSC22D2, ESYT1, APEX1, RCC1, COPA, ETFB, IRF2BP2, GATAD2B, PRPF31, PDCD11, NPM1, ZC3H15, LPP, PLK1, TPT1, ROBO3, RAB18, TMPO, GPX8, SAP18, RPL15, AHSA1, SCRIB, SORD, KIF5B, SRP68, SMC2, RPLP2, USP14, ARPIN-AP3S2, CELF1, MTDH, LIMS1, NLE1, TCOF1, POTEE, HNRNPU, PNPO, RBMXL1, ECHS1, HYOU1, TRIP13, TRIM25, HOOK1, VIM, MED12L, CARS1, TFRC, HSP90AB1, UFD1, DNM2, AKAP9, RPL27, ANXA5, RPS4X, RAB7A, NONO, ERP29, CTU2, STT3B, STARD9, PSMA4, GANAB, CHMP5, ABCA7, SFPQ, RPL21, ADSL, CLPTM1L, PIN4, DENR, PEPD, PLEC, PSPC1, ATP5MF-PTCD1, CC2D2A, CBL, NCAPG, SMU1, RAB2A, CBS, CPNE1, SEC61B, HES7, ZMPSTE24, ZFYVE16, PGLS, SPTBN1, KTN1, NME1, YAP1, CA2, HLA-A, TUBB2A, RBM25, VDAC2, ACTG1, DCD, DSP, PGAM1, TPI1, ETFA, BRAT1, EIF4A3, CHORDC1, MTHFD1L, GSTP1, RPL31, EMC4, RPL13A, MAP2K6, ATP6V1A, ARPC2, GGA1, PPA1, POLD1, TMF1, ERO1A, PPIE, TRIM65, RAP1A

Column: media-5.xlsx-ATF6-ATF6_Target_geneset
Caption: target genesets are significantly induced starting at 10 and 15 μM, respectively (Fig. 6G–I, **Table S5**)
Genes (19): HYOU1, UGDH, PDIA4, SELENOK, CRELD2, PLEKHA6, MIS12, DNAJB11, HERPUD1, SLC39A14, ERP44, PDIA6, SEL1L, MANF, SLFN11, HSD17B7, CALR, STARD4, HSPA5

Column: media-5.xlsx-IRE1_XBP1s-IRE1_XBP1s_Target_geneset
Caption: target genesets are significantly induced starting at 10 and 15 μM, respectively (Fig. 6G–I, **Table S5**)
Genes (16): EDEM2, STT3A, MBNL2, SSR3, DNAJC10, SSR1, PDIA5, DNAJB9, OSTC, SRP19, UFM1, LMAN1, DERL2, HSPA13, FICD, SRPRB

Column: media-5.xlsx-PERK-PERK_Target_geneset
Caption: target genesets are significantly induced starting at 10 and 15 μM, respectively (Fig. 6G–I, **Table S5**)
Genes (14): ATF4, TRIB3, ASNS, PPP1R15A, GADD45A, ATF6, WARS1, DDIT3, DDIT4, ATF3, YARS1, CARS1, SLC1A4, CEBPB

Column: media-1.xlsx-Table_S1-Unnamed_2
Caption: excess AA132 relative to cells treated with AA132yne alone (p <0.05) (Fig. 3B and **Table S1**)
Genes (185): TUBA1B, ENO1, NUP93, TUBB4B, CCT2, MCM6, HSPD1, KRT6C, PCBP2, GOT2, PSMD2, HSP90AA1, SFPQ, H1-2, HSPA1A, PGLS, PRSS1, NUP155, SQOR, OTUB1, TSLIG3B, UBB, HNRNPA2B1, ACTG2, SLC25A4, PCBP3, EIF4A3, TMEM214, CCT8, TALDO1, COPB1, TRMT112, PKLR, PC, TFRC, ACTC1, POTEJ, LDHA, HSPA6, PDIA3, CLPTM1L, ACTA2, RARS1, EEF1A2, EEF1A1, PRMT3, CLTC, CS, RPS3, ALDOA, UBA52, PAICS, SLC25A6, PRDX2, LDHB, SPTLC2, TUBA3D, UBC, VIM, EEF1G, CCT7, PCBP1, CKAP4, GEMIN5, EEF2, HMOX2, ATP1A3, RBBP4, DYNC1H1, PA2G4, PDIA4, XRCC5, TCP1, GANAB, SLC25A3, KRT5, TUBB, HSPA8, SLC1A5, PDIA6, EIF4A2, HSPH1, ACACA, ZMPSTE24, FASN, PRMT1, EIF4A1, VDAC2, IMPDH2, HSPA1L, HSPA5, RPL28, PHB1, HMGB1, RPS2, MTHFD1, STRAP, ACACB, HM13, P4HB, PARP1, ATXN10, HSP90AB1, CCT4, AHCY, POTEI, KRT14, ATP5F1A, POTEE, PRMT8, RACK1, SLC25A5, ZYX, PFN1, HSPA2, ASNS, ATP2A1, CYB5R3, SEC61A1, RPL5, TUBA3E, RPN1, GSTO1, RAN, YWHAZ, NPM1, PCCA, ACTG1, HSPA1B, DARS1, RPS6, HNRNPU, PKM, HSP90B1, PPA1, VCP, DDX17, FKBP4, TUBA8, ALG1, XRCC6, PSMB5, PGRMC2, NELFB, ATP1A2, NUP210, KRT2, ATP1A1, RPS4X, MCM2, PHGDH, TUFM, PRDX1, CA2, MCCC1, RPS27A, TUBA1A, TMX1, NCEH1, UBA1, ATP2A2, IARS1, ACTB, KRT6A, TUBA3C, TPI1, POTEF, YWHAE, FHL1, AKAP11, ACTA1, CSE1L, TUBA4A, ATP6V1A, PGRMC1, TUBA1C, HNRNPH1, DDX5, RDH11, RPS3A, TKT, RPS4Y2, SLC16A1, RTN4, SLC29A1
